Paper: PMC10927567 (part 4 of 5)
Gene lists read by software from the paper's tables and supplementary files (Rummagene). Names were converted to human gene symbols, whatever the organism studied; row order is not kept.

Column: 41592_2024_2181_MOESM4_ESM.xlsx-Dataset_8-Unnamed_6
Genes (1896): PSMD2, MVD, OSBPL3, NPLOC4, STT3A, GALNT2, TRIOBP, MBD1, PPP1CB, GLG1, GDI2, XRCC1, UQCRC1, CFL2, RCC2, NCSTN, POP4, NOP2, ARPC2, ATP1A1, VCPIP1, GSR, YWHAZ, TLE3, SRC, STK3, PACC1, TJP1, SMNDC1, KDM3B, ARID4B, PGD, SLC1A5, GEMIN5, FANCD2, MGA, USP10, UTP25, EML2, LASP1, GTF2F2, PLPBP, PFN1, LARP7, SLC5A6, STAT1, SPTLC2, SLC7A11, NRDC, TRIM44, SEC16A, CRELD2, PTCD3, HNRNPLL, POP1, DPF2, DCBLD2, HNRNPA2B1, PAK2, DLAT, NOAZFP, LAMP1, TMEM237, PRMT3, PREB, NOB1, PTPN11, YIPF3, RRBP1, XRCC5, YPEL5, TSR1, MYBBP1A, GATAD2B, TMX1, SLC16A1, AHSA1, RPS4X, SMPDL3B, ZCCHC17, ZC3H14, MT1X, GPRC5A, ANKRD17, FNBP4, PAICS, DNTTIP2, ITGA6, TOP1, AATF, TXNDC12, XPO1, TUFM, NUFIP2, EIF2AK2, PGM3, NAMPT, COPB1, RTF1, NECTIN3, QDPR, RPS20, ZNF609, EMG1, TTN, UBR7, MAN2B2, COX4I1, UBE3A, UBR5, ZNF622, ANAPC4, NMD3, ANXA1, RPL8, ACADM, CAPG, AP1G1, FLII, CTSZ, SUGT1, HABP4, CD2AP, SOD1, HNRNPH1, PUM3, SMC4, PIK3R4, ELAC2, SACM1L, TXN, SBDS, RAB25, DDX1, DARS1, MRPL24, RBMS2, EDC4, CDK1, PLS1, COPG1, LTA4H, KIF1B, SERPINB9, RPS15, DAG1, NUP155, EIF4ENIF1, PARP1, KIF21A, SRPK1, ZFYVE16, YWHAE, SMARCA5, ITGA3, ANP32E, WDR46, EPCAM, GTF2F1, CPNE1, PSAP, MRPL1, KCMF1, WDFY1, ROR2, BSG, MOV10, RPF2, RBX1, SLK, EMC1, SEC62, THUMPD3, POLRMT, ERLIN1, HS6ST2, LTV1, PDS5A, CEP131, MAPK1, DCAF13, HNRNPA0, SDF4, DNAJA3, PHPT1, CHD4, CSE1L, SETD1A, IGF2BP2, TPI1, EIF4H, CTSD, SRP72, TKT, RBBP6, RPS27, MFAP1, SSRP1, KRR1, HLA-A, FUBP1, TIAL1, FDXR, LSM14A, ECH1, PRPF38B, MRPL13, RPS5, TCF25, ADAM17, FOXK1, RPL27, DDX10, LGMN, BRIX1, PLRG1, WDR6, SNX2, PINX1, SEC13, THUMPD1, EED, WDR33, RPL35A, POLR2B, CAAP1, CDC37, DCTN1, DYNC1H1, SON, IPO4, PELP1, CD9, RPL34, CD276, FBL, CLINT1, FBXO2, HNRNPUL2, EIF6, RUVBL1, SERPINH1, PFN2, PSMB3, PSMD4, IGF2R, CTSC, HLTF, PKP3, TCEA1, LUC7L, GDI1, KIF4A, NOLC1, PRPS1, DNAJC7, RBM27, ARFGAP2, PMPCB, SNX27, AP2M1, MTREX, ENO1, RNASET2, SLC7A5, LLGL2, TFRC, RSRC2, CSTF1, NEDD1, CTR9, CHD2, KHDRBS1, PSMA1, IGSF3, SPRYD7, HNRNPM, DHX15, ELL, WDR48, MEPCE, SRSF9, JMJD6, UQCRC2, FAM3C, PVR, IPO9, RTF2, MED12, DDX17, CYB5R3, DSP, EIF4A3, WDR70, DNAJB1, PAAF1, GTF2A1, LRBA, SMCHD1, RFC4, DAZAP1, NPM3, SMTN, MCM5, CCDC47, TBC1D15, RPSA, PROCR, MDN1, GNAI3, CD46, RRP15, HARS1, CFDP1, AKAP12, CSPG4, MAK16, KLHDC4, NUP210, UTP23, SAE1, FHL2, BRD2, KIF11, ACACA, AKAP8L, UNC45A, CAD, XRN2, EDC3, RBM39, SKIC8, EML4, GNAI2, RPL13, PAK1IP1, CARM1, ACADVL, FKBP5, SNRNP70, SRSF10, F3, TWF1, VNN1, CACTIN, SNRPE, EFTUD2, TCF20, EIF5B, MIA3, DBNL, LARP4B, ITGB4, UBR4, RSF1, CNTNAP1, ESRP1, BKGD, RBM3, RANBP9, PRDX3, RBP1, NLE1, AHNAK, LDHA, SRP9, GTF2E2, NOM1, ZC3H15, SCAF11, TUT7, IPO5, MDH1, WDR36, NT5DC1, ZC3H7A, CCNL1, LDHB, NFX1, MAP2K3, OTUB1, NMT1, MTDH, RACK1, XPC, HSPA8, RPL29, UBTF, PABPC1, RELA, ELP1, PSMD6, NAP1L4, VDAC3, RPL7, TBL1XR1, PRKAR2A, ALCAM, LGALS1, DNAJA2, TMEM43, IL18, RPL10, CCT2, PPIA, SRPRB, FKBP10, DDX6, PBDC1, CLASP1, DAXX, COPB2, PTK7, CCT8, ZC3H4, SSBP1, DPP9, ACAT1, FZD2, ABCC10, GPHN, PSMD1, IFI30, PDHA1, ETF1, CAST, PDE12, CXADR, MATR3, TBC1D4, GNL3L, USP11, RAB5C, CHCHD3, CCT7, UHRF1, EXOSC10, NOL9, MRPS9, RPS6, ATXN2L, PDIA5, CAPZA2, UBXN7, SREK1, RBMXL1, LUZP1, GAPDH, RBM34, TALDO1, CTNNB1, RUVBL2, ALDOA, YBX3, NARS1, COLGALT1, XRN1, XPO5, CCDC50, NUBP2, PELO, MAGOHB, HSP90AB1, ARL6IP4, USP47, CORO1B, CHD1, ARHGEF10, ZYX, NPTN, PRPF8, AVL9, SLC2A1, FRA10AC1, HDAC1, YTHDC1, XRCC6, AKAP8, PTPRA, CUTC, SERBP1, MACROH2A1, ALDH9A1, SRM, USP19, HDAC2, APRT, RTN4R, ATP6V1H, SLC39A14, PRDX5, TUBB6, NIBAN2, PSAT1, FUS, HNRNPR, ADGRG1, RBM47, MAP4, APEX1, SLC7A1, LRRFIP1, BYSL, TRMT1, NIPBL, NSRP1, GCN1, CWC22, SUPT6H, RAB8A, SRSF2, NHLRC2, QTRT1, SLC44A2, TNRC6B, SYMPK, SYPL1, NOL11, SNW1, PHF3, DSTN, RAD23B, TBCB, YWHAB, HNRNPC, TM9SF3, AHCYL1, EHMT1, RPS9, TSN, SYNCRIP, PCNA, PLAA, RPL7L1, PPP1R12A, FOLR1, RPS24, WDR43, DDX41, LUC7L2, DDX47, ASAH1, AP2S1, DDX18, SPINT1, HNRNPH3, HK1, P2RX4, YLPM1, RRP1B, RPL28, EPPK1, ISYNA1, SUMO2, ABCC1, EEF2, RRP12, ITPRID2, NOL6, PCYT2, NUP214, GRSF1, OSBP, CAPZA1, GOLM2, NSUN2, PPP1CA, SF3B3, EBNA1BP2, MAP4K4, TOP2A, ABRAXAS2, CLK2, NOP56, FERMT2, CLN5, PRPS2, WDR18, RNMT, GOT1, VIRMA, CTSB, PURB, LNPEP, NSD3, NIFK, ILF3, GET3, NUDCD1, PEPD, LAD1, EXOSC9, FLNB, NSUN5, PLAU, MAGEB2, SDAD1, SUN1, THOC2, CHEK2, MSN, NPEPPS, SSB, ELAVL1, LIMA1, NELFE, UTP18, RPN2, MAT2A, BCAM, RAB21, C8orf33, USP9X, ACTR3, TK1, RNF149, RBM17, WDR4, UTP3, WDR75, ANXA4, NCAPD2, BAZ1B, U2AF1, ERP29, WDR1, TRA2A, NUCLEOLIN, DDX19A, LETM1, RPS27L, BUB3, POGZ, ZNF638, DHX38, EGFR, PFKM, RSL1D1, CAPRIN1, MDH2, SLC38A2, RPRD2, BZW2, TUBB4B, NACC1, CHAMP1, NOTCH2, PSMD14, DDX5, PDS5B, NOP58, TSFM, KLHL18, MTHFD1L, PRPF19, ANXA6, APP, PRMT5, ARK2N, ACIN1, PDCD11, CPSF1, CKAP5, CNDP2, NEMF, S100A9, RNF20, TUBA1C, LEMD3, RNPS1, PSMA5, TTC1, RPS23, UGDH, RPL7A, COL1A1, CLIC1, PLD3, PRP4K, MCM7, ESRP2, UTP14A, GOLIM4, PAF1, LAMA5, HSP90AA1, PHF6, SBSN, CACYBP, MYH10, PABPN1, YARS1, PCNP, CAP1, DDB2, ATP5MF, HNRNPU, NUP153, PSMB1, BAZ1A, AKAP9, PSMA4, ZNF326, ITGA2, CHERP, RAN, TMED7, ACO2, HAT1, LSM14B, ACTN4, SP3, LAMP2, THOP1, USP8, PRRC2A, BCAP31, CPT1A, RBMX, ARPC1B, CENPB, KPNB1, CPSF7, VPS26A, ATP2B4, PSMD3, SEC23B, LMAN1, CD59, HTATSF1, ZC3H7B, UPF1, LEO1, RPL9, UTP20, ATP5F1B, CCAR1, ZMYM4, GRN, AGPS, LAS1L, RIF1, RPL10A, THOC3, CD44, PTRH2, APC, TRIP12, EPB41L2, RPL5, PSMG1, SRRM1, GSPT1, BZW1, GYG1, DHX16, GPATCH4, CHD3, DNAJA1, SRP68, MYH9, PTTG1IP, LARP4, SBNO1, RBM25, MCM6, EPHB2, MARCKSL1, ZFP62, NDUFA11, SIRPA, DYNC1I2, TBL3, MED1, USP39, RPL30, PTBP3, PLEC, VASP, HELZ, SIN3A, HNRNPL, PA2G4, TUBB, AIMP1, RO60, ATG16L1, HSDL1, GFM1, CDC50A, NAA15, USP5, HMGB2, RBL1, HNRNPH2, JUP, H3C15, PPME1, RRP1, HSPA4L, CALR, OAT, BOLA2, USO1, TCF12, MCAM, EML3, NTSR1, CMAS, GTF3C1, FAM120A, PTGES3, NGLY1, AKR7A2, ARHGAP12, DDX23, FABP5, MRPL28, SURF6, PPIG, SKP1, FTSJ3, TMEM87A, JAG2, SART1, ADRM1, S100A8, RYBP, TIA1, DDX24, GTF2I, R3HCC1, MRC2, URB1, SUSD2, CDC42, MEX3D, CPSF3, HEATR1, TRMT1L, ACSL5, NDUFV1, KHSRP, PTK2, ERO1A, CDH3, AHCTF1, PDP1, ATP5F1A, GTF3C5, HNRNPF, CEP170, RPS21, AIP, ARHGEF2, RPL32, CEBPZ, DDX50, PTMA, TOP2B, PSMB6, TRIP6, DNMT1, SHMT1, SF1, PKP2, SUCLG1, WDR5, PSMA7, PRCP, TLN1, RPS2, F11R, MYO1B, CD151, TRAP1, TM9SF4, MPHOSPH10, SLC12A2, HSPH1, MAP3K7, MRPL43, RCL1, SORL1, FKBP4, GGCT, ARPC1A, NOL7, NHP2, TNPO1, RPL36, TAB1, TPX2, CLTA, MGAT2, SDHA, RAP1B, RPL13A, RAB2A, RPS16, HERC2, ADSS2, COPA, H1-2, ZMYND8, ZC3H11A, ASCC2, VCAN, RPS7, HECTD1, GPC1, SLC4A1AP, PIAS2, RARS1, GTSF1, RPL35, ELP3, CALML5, NXN, TMA16, PYCR1, NAA10, RAD21, ENOPH1, CHAF1B, ZNF3, SNRNP200, UBLCP1, WDR82, LAMC1, PALLD, SCRIB, TXNDC17, SPATS2, G6PD, RCC1, TRIM25, KIF5B, RPL22, NT5E, ALYREF, ALDH1A3, RPL18, MYO1C, G3BP1, LARP1, B4GALT3, PRPF31, PODXL, RBM6, AARS1, GFUS, CELF1, UBR1, MTA2, RPS3A, MTPAP, MRPL37, LAP3, ACTR2, MTUS1, ACLY, EIF4A1, RPL14, CTPS1, ATIC, SLC25A5, SAFB, GSTP1, ILKAP, SEC23IP, RPA1, CKAP4, SMARCA4, C3orf52, SRSF7, WDR12, HLA-C, CRABP2, PGK1, PKM, KIAA1671, HNRNPUL1, RALA, PPM1G, NUP160, CCDC124, ILF2, EXOSC7, ALDH18A1, ETFB, PRKAR2B, GBF1, PHRF1, ERI1, SPRY4, ZC3H13, RNF167, ENO2, NAA25, CHORDC1, PITHD1, GAPVD1, KARS1, NAP1L1, CTNNA1, FSTL1, ZRANB2, DIAPH1, PNISR, TMEM132A, FRAS1, AKR1A1, NOSIP, PSME2, NOC2L, ZNF280C, CTNND1, MARF1, DNMBP, CDC40, EIF4G1, OLA1, PTPN12, EIF4G2, RPS17, H4C1, EIF3A, PPID, ZCCHC7, RPL21, HMGB3, ATP2A2, PTGFRN, EIF3D, CLU, MPZL1, CDK12, CEMIP2, SRSF3, EIF2A, MCM3, GOT2, LBR, CSRP2, SPINT2, ABCE1, TEAD1, NASP, GPC4, HSPE1, ATP1B3, NUP98, LRPPRC, CCAR2, CARS1, NFKB2, ALDOC, LARS1, KMT2A, PYGB, KAT7, ANLN, STT3B, OSBPL10, CCNL2, PNP, CCT3, TPT1, SEC23A, PFKL, RANBP2, XPNPEP1, RANBP3, EDF1, SND1, PPP2R1A, ATAD2, CCT5, DDX42, EEF1A2, R3HDM2, HYOU1, KTN1, PRDX2, DIP2B, RPS8, PRPSAP1, ZFR, TCOF1, PPP6R3, ADH5, UTP4, PMPCA, ACTG1, UPF2, ITGA5, TBCD, AREG, RHEB, GANAB, R3HDM1, SEH1L, HADHA, SUPT16H, MTERF4, TRAPPC8, RPS11, DCAF1, SF3B2, PBK, PRRC2C, TUBB3, ALDH7A1, P4HB, DEK, WIPI2, AP2B1, SRSF5, TCP1, ITGB1, PLCB3, PDCD6IP, ECE1, DNAJC11, PSMB4, TRIM56, EIF4E, PSMC3, GOLGB1, GNAI1, RRS1, SARNP, HERC5, ASNS, CFL1, POLD3, HSP90B1, EZR, PAFAH1B3, LMNB1, WDR26, SF3B1, EIF3B, KIAA0319L, IMPDH2, GGH, DDX21, CD109, ADNP, DRG1, FAM234A, RFC1, MTAP, PSMC5, SRSF11, TPP2, RTCB, TOR1AIP1, DCAF8, SUB1, TNIK, CDCP1, THRAP3, SETD3, U2AF2, MICB, CASC3, G3BP2, CKB, CNOT1, USP15, APOB, LRRC59, RPL4, SMC1A, PREP, NUP205, DCP1A, ESD, GSN, INF2, PSMC2, NEK9, PCM1, CPD, AFF4, PSMB5, STAU1, CSK, NSF, PURA, PSMC6, VPS35, DENR, TSPAN13, VAT1, WDR74, SCARB1, SLC25A6, RPL23A, CTCF, DSG2, C1QTNF3, BRCC3, ARHGAP18, CPSF6, ANKHD1, SRSF6, GTPBP4, IK, DKC1, IMMT, PTDSS1, KIF23, MRPS5, OTUD4, AP2A1, SART3, HDLBP, AP1B1, ATP2B1, ZNF384, CADM4, TFPI, CMBL, OGFR, GPATCH1, IDH1, RRP9, TMED10, STXBP2, ACSF3, RPL18A, GAA, RBM10, C1orf35, U2SURP, DDX52, SRSF8, NSD2, GLO1, BMS1, IMPA1, ATXN10, EIF2S1, BOD1L1, EVPL, PCBP1, CUL1, SP1, TUBB8, RAB14, PALD1, PPA1, CIRBP, TTLL12, KDSR, POLDIP3, IPO7, SLC19A1, PPFIBP1, HSPA14, SF3A1, MSH2, SAAL1, DBT, PUS7, FIP1L1, AP3B1, SLC4A7, TNPO3, OSBPL8, MSI2, MT2A, USP36, ZC3H18, YTHDC2, NUP133, RBM5, FSCN1, SEC61B, ARHGDIA, GEMIN8, TARDBP, RPS14, STAT3, IARS1, RPS6KA3, GPI, FN1, METAP2, AKAP13, RPL17, RAB13, RBM14, FRG1, WTAP, GART, TASOR2, DDB1, SHTN1, EIF4B, TAF2, DIS3, SYNE2, MYOF, NXF1, DDX27, ATXN2, DNAJC9, PAPSS1, EIF3I, RBM19, MYL6, ZNF512, STRAP, KPNA2, RPS18, RPN1, DCXR, DNAJC10, CAND1, CORO1C, PUM2, TPR, METAP1, DDX54, PXN, DPP3, PSMA6, CWF19L1, ANXA11, CUL3, EEF1G, MET, DPYSL2, PARN, SVIL, RAB7A, CYFIP1, UTP15, HADH, BPTF, NUP85, MINK1, SLC43A3, TPBG, HNRNPK, GAK, B3GAT3, DVL3, QSER1, SDC4, LMNB2, PDIA4, FTH1, SNX6, YBX1, IWS1, ASPH, EFNA3, PRMT1, POLD1, CPOX, KRT18, HDGF, DDX56, PRKDC, TPP1, MRPL15, TXNDC5, ANP32A, NAA50, DNAJC2, FXR1, HUWE1, TMEM123, IRF2BPL, HNRNPA3, RALY, ADAM15, RPL19, FMR1, CLTC, ERH, CCT4, PLXNB2, PRDX4, PTPN1, PPP3CA, CSDE1, ACP2, LSM12, SPTBN1, INTS12, PDPR, EIF3L, GPX1, FAS, SLC39A10, UBAP2, FARSA, MCMBP, ELP2, LRRC47, KIF2A, TES, RHOA, VTA1, TNRC6A, PPIL4, XRCC4, NAT10, MKI67, CNOT12, GSS, USP7, EIF2S2, SNRPF, ADSL, OGA, PFAS, NOTCH1, SRSF1, ALKBH5, ATG3, HNRNPDL, PPP2R2A, STIP1, RPS25, RBM15, MT1E, CLASRP, CKAP2, CDH1, CAPZB, NCBP1, CTNNBL1, POLR2A, SUMO1, TRMT10C, PTPRG, MDC1, PDLIM7, RPL31, PRKCSH, KLC1, TSPYL2, EEF1D, HBS1L, ITGB5, TARS1, RBBP4, PDHB, CDKN2AIP, PRPF40A, TMF1, RPS19, HNRNPAB, RPP25L, SFN, ANXA5, RPL23, PCBP2, PSMC1, ERP44, EEA1, PHIP, UBA1, PPP1CC, VAPA, KDM1A, ENPP4, FKBP3, BTF3, DKK1, SERPINB12, GNB2, ZCCHC8, ZFP91, PRKAR1A, TCERG1, PPIB, CD55, NSA2, MCM4, ATP6V1B2, ETFA, LGALS3BP, SCARB2, TMEM179B, CTBP1, PRPF6, CBX3, TBL2, PLIN3, IQGAP1, LRWD1, FAU, MRPS18A, UBE2O, ERBB2, YKT6, GIGYF2, SERPINB6, DDX39A, SLC29A1, PPP4R2, STRN4, ARG1, RBM33, MSH6, SNRPD1, EPHA2, SEC63, SRP14, SPATS2L, SNRNP40, NONO, TENT4B, CARMIL1, CSTF2T, LMNA, PSMD13, HSPA4, PHB1, COL6A1, GATAD2A, TKFC, APIP, AIFM1, PRPF4, LONP1, DSC2, GNL1, ATP5F1C, NUMA1, USP48, PHB2, HDGFL2, BRAT1, FAM111A, SPTAN1, GPR108, FTO, WDR55, PTPN23, HPSE, ITPR3, LIG1, ADAM10, RPL11, RAB10, OGT, ESF1, CAPN1, ATP6V1A, ICAM5, CIAO1, RPL27A, USP14, HCFC1, ABCF1, GMPR2, WDHD1, PSMC4, DDX39B, ADAM9, PPAN, HEXIM1, APEH, TUBA4A, NKRF, ACTN1, VDAC1, MYDGF, RPS12, TP53BP1, MYO6, ZNF773, PSPC1, EREG, AP3D1, RPS13, CCNT1, DLD, PYGL, NACA, DHX29, JAG1, DTD1, MPHOSPH8, UBAP2L, YWHAG, ESYT1, SUPT5H, QSOX2, FAT1, PPL, ECHS1, AGL, SUGP2, TRIP10, RANBP1, WARS1, UTP6, EEF1B2, PAK4, TMPO, SMN1, ATRX, EHMT2, SLTM, WDR77, PES1, SLC25A3, SEC24C, JMJD1C, RRM1, S100A14, PUM1, AKAP17A, TDRD3, TIAM1, ANXA3, CCT6A, FEN1, TMEM165, NUDT5, SMC2, SNRNP27, RECQL, IGF2BP3, MRPL10, ACSL3, CASK, SDF2L1, CNN3, NFXL1, EIF3E, HSPA5, C1QBP, SLU7, LMAN2, SHMT2, PWP2, HSD17B10, S100A11, NUP37, PRNP, POLR1E, ATP6AP1, RPL12, PTPRK, TRA2B, NFAT5, MTHFD1, MT-CO2, NDRG1, DHX8, PRRC2B, ABCC4, AHCY, SMARCC1, SYT1, SECISBP2L, GOLM1, CTTN, ZNF721, ZNF664, UBA2, SPAG9, VCP, CDK11B, CNNM4, EPB41L1, EFNB2, PROM1, DHCR7, RPL6, GFPT1, RPS3, TXNL1, SRRM2, MRPL3, EPRS1, RCC1L, ZMYM3, EAF1, PNN, CENPV, TXNRD1, RAD50, GTPBP1, UBXN4, NOL8, PAFAH1B1, ZC3HAV1, WDR3, EIF3H, M6PR, BOP1, HP1BP3, ADAR, EIF2B3, NCOA5, COIL, GPD2, RBMX2, ACOT7, PSMB7, MIF, VARS1, TMEM131, YWHAQ, GIT1, TMEM106B, SLC3A2, ZNF687, RPL3, DHX9, RIOK1, BCLAF1, NAGPA, FLVCR1, RBM12B, PDIA6, HSD17B4, ZNF106, AAMP, RPL24, VCL, RBM28, KITLG, RBBP5, CANX, SEMA4D, PDLIM5, TRIM28, PTBP1, HNRNPD, GMPS, NOL10, PDIA3, RPS28, PHF5A, LYAR, TAF15, ANP32B, NCAPG, GRB2, PUF60, RBBP7, SCAF1, SRRT, PSIP1, EFNB1, SMS, ZNF280D, MISP, HSPB1, LSG1, CLUH, NOP14, CACNA2D2, GNL2, PABPC4, DHX30, FARSB, DBN1, HADHB, EWSR1, FXR2, FASN, MRPS30, SLIRP, KIF2C, CNBP, MAT2B, ARCN1, DSG1, HSPD1, CSRP1, SLC25A10, DDOST, LAMB1, RPL37A, ATP1B1, RNH1, PPAT, CLIP2, WNK1, DIDO1, TGOLN2, ELOA, SFPQ, GPATCH8, CALD1, SNTB2, NHERF1, RBM26, ACTB, AGO2, BLM, TOP3B, ROCK2, ST14, MCM2, SAP30BP, RPL15, KRT19, SF3A3, HSD17B11, H1-0, CAPN2, INSR, PHGDH, GNB1, SRPRA, EHBP1L1, EIF3G, DDX46, POLR2H, FUBP3, RTN4RL2, ARHGAP29, EIF2D, CDC73, ITGAV, CHAF1A, NQO1, GPR107, RNF214, SETD7, DDX20, RPTOR, MPZL2, GNL3, EIF5, HIRIP3, SNIP1, GCSH, SACK1D, PPP5C, DSC1, LUC7L3, YTHDF2, MMS19, PCYOX1, SMC3, PARK7, PFKP, ATG9A, LDLR, NUDC, RAB35, CPNE3, SQSTM1, EMD, RPS15A, FLNC, OXCT1, USP3, FBXW11, SMU1, FLNA, GNS, NUP50, ZNF146, PRDX6, SNRPD3, NPM1, NPC1, PEBP1, POLR1A, RAB1A, TUBA1B, CSNK2B, TNFRSF10A, DCTN5, PRDX1, KRI1, RANGAP1, NDUFS1, SETD2, TRIM72, VDAC2, MAGED2, SORD, MYADM, ARGLU1, PSMA3, CUL4B, HSPA9, PLAUR

Column: 41592_2024_2181_MOESM4_ESM.xlsx-Dataset_9-Unnamed_6
Genes (2065): CD109, AURKB, NOP14, MCM5, PPP2R1A, FUS, VPS35, SPAG9, PRDX6, NUP133, NOB1, PPL, SF3B3, LMNB2, PUM1, COPA, IGF2BP3, EIF2A, NLRP1, SUPT5H, MED1, GATAD2A, VAT1, THOC2, RPS6KA3, PGK1, B4GALT5, VCAN, DARS1, SLC7A1, KHDRBS1, DNAJB1, PAAF1, FERMT2, AFF4, NUP107, TM9SF2, MAT2B, YIPF3, SYNE2, ZNF512, PPWD1, PDHB, PLPP2, SARS2, PTGFRN, NUP153, XRCC1, SPTBN1, TNFRSF10B, PNPT1, ABT1, TMEM87A, DCTN1, LAMA5, KRT19, PHB1, TGOLN2, CDKN2AIP, L1CAM, SMU1, RBM6, FUBP3, MAL2, PINX1, WDR33, PRRC2C, LAS1L, MPZL2, YWHAB, SLC25A3, RBBP6, TXNDC5, SNRNP40, SETD3, CALD1, RYBP, EML2, RPS3A, PRKAR2A, PRKAR1A, PARP1, ICAM5, MCCC1, VGF, SLC25A6, CIRBP, PPP6C, ELAC2, LGALS1, RPTOR, CD46, GBF1, GAPDH, QRICH1, CCDC137, SEC13, ZNF598, NDUFS1, ZNFX1, CCDC9, MDH1, SLC38A5, TAF15, SRSF7, PARN, ACP2, PRKCSH, UTP15, GOT1, UTP25, KIF2A, PLXNA1, CNBP, B3GAT3, RPS15A, TRAPPC8, SCAF1, SARNP, CTPS1, SPINT1, EPHB2, HNRNPR, STAT1, SMC1A, MPHOSPH10, KIF5B, CEBPZ, SMURF2, CLDND1, MAP2K3, FTSJ3, QSER1, CTNNA1, LARP1, PRPF6, PRP4K, RPL18A, TASOR, SF3B1, ASPH, DNAJA3, STT3B, WDR48, CHD2, PTPRG, S100A11, ADH5, PTPN1, TSPYL2, CAAP1, UNC45A, ABCC10, RAP2B, RBM3, CYRIB, AATF, OGT, AARS1, CCNL2, CHERP, MTA1, HCFC1, GLG1, ATP1A1, HP1BP3, PGM3, PRRC2A, HBS1L, MVD, NKRF, SRSF2, CHAF1B, GPC1, ARK2N, RRP1B, NOL6, CKAP4, MYH10, PSMD7, RBMX, HNRNPLL, ACTN1, FEN1, TBCB, URB1, MICB, MARF1, FTO, PHLDA2, HDAC1, TUFM, SKIC8, CNOT12, OSBP, WDR12, UBXN7, CPD, AAMP, PPP1CA, ACAT1, DNAJB6, HERC5, CAPZA1, KDM3B, CMPK1, EIF4E, SIRPA, PSMA1, CCT2, KPNA2, MEPCE, AKR1A1, DDX47, FSTL1, RRM2, FZD7, HSPA4L, NPTN, PCBP2, NPM1, SPTLC2, YWHAQ, SRC, ARHGAP18, DNMBP, EIF3D, RRP9, LRRC47, SRSF8, BRAT1, CAPNS1, EPCAM, RCC1L, FNDC3A, CDC42BPA, RPS14, ZC3H18, USP39, CPNE1, RCC1, OSBPL8, PSMA2, ATP5F1C, LGMN, PPA1, BAZ1B, CELF1, SLC3A2, SREK1, PLAA, LNPEP, RRM1, INSR, MYBBP1A, CMBL, PKM, UQCRC2, ITGAV, DCTN5, LSM12, NACA, ATP5MF, DHX15, CTBP2, ELP3, TUBB3, MDC1, ARHGAP29, ABHD10, POLR1F, RSF1, ALDH7A1, LAMC1, SRRM2, RPS5, LARP4, ZNF326, HDAC2, CEMIP2, BCCIP, TRIM47, ADAM17, FBL, PPIL4, STK3, SECISBP2L, DPP3, S100A14, PHB2, MAVS, ZC3H4, TUBB, SF3B4, C3orf52, SPOUT1, PTRH1, OXCT1, TPI1, SMN1, ACSL5, NUDT5, CTCF, CAST, CCAR2, CAT, RPS2, AFDN, ARL6IP4, NUP50, STRAP, HSPA4, AGO2, CACYBP, SMARCA4, NOC2L, PRPF8, PAFAH1B1, LARP7, NAA25, DCAF11, TCOF1, SCRIB, SURF6, SRPK1, CCT6A, IDH3A, FLNA, RPL28, H1-2, ANKHD1, HNRNPAB, IMPDH2, ACTN4, GTF3C1, DHX16, KITLG, ACADM, PDCD6IP, RPP25L, RPL15, EIF4A1, ATP6V1H, RPS25, GNL3, ARHGAP12, FIP1L1, LMNB1, DDX18, CBX3, SMC4, SUZ12, ABCE1, PRPF19, RPL23A, CDC5L, CDC50A, ILK, SERPINE2, SUMO1, TRIM28, RPS11, SEC61A1, U2AF2, HIBCH, HSD17B4, SYPL1, SF3A1, PCBP1, DNMT1, PDP1, H4C1, PFKL, NPC1, PSMC6, ESD, VCP, MRPL37, TOMM70, PSMC3, RUVBL2, NDUFV1, ERI1, CCT5, POLD3, G6PD, PRPF31, NKAPD1, RPL36, USO1, KPNA3, RPL23, FTH1, RSRC2, CCDC124, EIF5, SNRPD3, LAMP2, ATP5F1A, SUPT16H, SLTM, DKC1, ITPRID2, WNK1, TASOR2, MSN, SMTN, RBX1, ZC3H13, ADNP, NEDD1, SEC31A, MPHOSPH8, PDE12, FAM120A, RPS4X, PLPBP, C1orf35, RPS15, DDX39A, RPS21, UPF2, PWP2, TRIM33, ZFR, UBA1, HSPBP1, DCD, NCAPD2, RAB3GAP2, CTSC, PYCR1, GTSF1, APIP, USP3, CAVIN1, JMJD6, PSMB3, DCXR, PRDX1, AK2, RNMT, APEH, CACNA2D2, RBBP4, DEK, PSMA5, RPL3, FKBP5, NOP56, GPX1, RPL27A, VDAC3, HDGFL2, TP53BP1, EBNA1BP2, WDR59, TRIOBP, AKAP13, MTERF4, PPP6R3, TOP2B, DIAPH1, NONO, PSMD2, HAT1, BTF3, KIAA1671, PRMT5, POP4, CCT4, SSR3, IL27RA, PREB, RANBP1, RAN, RLIM, MCM6, HSPA9, DDX52, ACTR2, PEPD, FAM234A, CASC3, MBNL1, CPSF2, RPS20, CSTF1, PSMC4, RAD18, MYH9, DAXX, MSH2, MRPL15, MKI67, WDR3, DCAF1, RPL13A, AKAP8L, RARS1, CALML5, PFKM, HECTD1, RNF2, HSP90AA1, QTRT1, HEATR1, GTF2E2, PRPS1, LUC7L2, DDX21, MORC3, IGSF3, FABP5, TBC1D24, EPB41L2, RPL13, GOLM2, BOLA2, SYMPK, EFNB1, MYCBP2, ELP1, EIF5B, SHMT2, RNH1, LAMP1, RPL17, SSBP1, AIMP2, NAA10, MCM7, GNAI1, MACROH2A1, ATG9A, PTK2, GSR, OSBPL3, LIMD1, CLASRP, OAT, SPRYD7, NFKB2, UBE2O, PSMA6, FHL2, COX4I1, PURB, RTF1, CHTOP, RBM33, CACTIN, UBR5, IFNGR1, ALYREF, PRMT1, GNAI2, CAPRIN1, RHEB, CAPZA2, GTF2I, SACM1L, TXNL1, UBR1, RAD50, DSP, NOP2, ITGB5, CNDP2, CPOX, R3HDM2, ANXA6, AHCYL1, EPB41, LASP1, SEC23B, EHBP1L1, RFC1, AKAP8, AGL, BKGD, ATG16L1, DDB1, TCEA1, TMX1, ABCF1, LETM1, SRRT, ANXA5, YWHAH, SETD1A, SDAD1, L2HGDH, SLC7A5, TNIK, NHP2, TDRD3, CHCHD3, PLCB3, SRP14, NMT1, DNAJA1, CRYZ, USP48, SNRPE, ZNF106, DLG1, EWSR1, SMNDC1, TOP3A, PITHD1, DDX41, TBC1D1, PAF1, NFX1, KAT7, RTF2, RRAS2, PLXNB2, NOLC1, SP3, PRDX4, CHEK2, MACF1, MTPAP, EIF2B3, HSPH1, SPATS2, RBM15, DNTTIP2, IMMT, TMEM132A, SDHB, POLA1, MSI2, LRRC59, RAB5C, GRN, PMPCB, SOD1, RPL37A, SUN1, SRRM1, TK1, NDUFA11, USP24, YLPM1, IPO7, MYADM, SLU7, TMEM181, DIDO1, PSMD6, HM13, AP2M1, MT2A, RPSA, DCAF6, TFPI, ITGB1, APP, RAD21, MMS19, NOTCH1, GDI2, SUB1, KDSR, RIOX2, RO60, PDS5A, NOP16, CUTC, MRPS5, DDX49, SDC1, WDR1, ECH1, THOP1, FLNC, HS6ST2, SMARCA5, FKBP9, NAT10, ST14, BUB3, HNRNPUL1, RCC2, ZMYM4, CPSF3, PDIA5, CCT3, TBL2, KPNB1, AKR7A2, SPTAN1, MYOF, TRIP10, PTGES3, NUP214, GPR108, KDM1A, MED12, SUSD2, DLAT, ISYNA1, RTN4RL2, DDX46, HSPB1, RNF214, APOB, GLO1, NPLOC4, USP8, CRABP2, RALY, CYB5B, CPSF7, NECTIN3, TUBB4B, OTUD6B, TIMELESS, RACK1, RNASET2, ACO2, PDAP1, RPN1, RPL19, SYT1, GSTO1, TPBG, IPO9, DENR, RAB1A, LEO1, LONP1, AHNAK, B4GALT3, ANXA3, SMCHD1, GMPPB, RAB10, MRPL23, THUMPD1, GOT2, SRSF6, UGDH, DNAJC9, HSPD1, ESRP1, AHCTF1, COPG1, HLA-C, HNRNPC, EML4, RPS8, PTPRK, ATXN2, LRWD1, ARID4B, NME1, PTPRA, RPL30, CYFIP1, KLHDC4, PAK1IP1, G3BP1, MRPS31, BCLAF1, CDC20, GNB1, KTN1, YTHDC1, CENPF, CUL4B, SORT1, MTA2, VDAC1, PTRH2, MAK16, LMNA, MARCKS, AXL, SRP9, THRAP3, MCM4, CNOT1, GNAI3, LUZP1, GPRC5A, SRPRB, ETFB, FAM3C, SRP68, NASP, SRSF5, GET3, H3C15, RAC1, SLC25A10, PACS1, SND1, DDX27, CCNL1, NGLY1, CDC40, RPL34, UNK, MARCKSL1, RPL29, TOP3B, TUBA4A, DHX9, AREG, CENPB, RPL9, WTAP, MAPKAPK5, SCAF11, METAP1, CHD4, MRPS30, NOC4L, PSMD13, NRDC, SLK, PRKCD, CIAO1, GOLM1, SRSF9, SUMO2, ECE1, CALR, SLC1A5, CTTN, RPS19, GAR1, SLC2A1, PHF2, PSMB1, SPATS2L, FNDC3B, PSMB5, UBAP2L, FXR2, BRIX1, DNAJC11, TMEM237, EIF2AK2, FKBP10, LBR, UBTF, IMPA1, ATXN2L, PCF11, PRKDC, ZNF280D, NSUN5, SEC62, WIPI2, BMS1, TMEM43, DNAJC7, USP15, ERO1A, RRP12, GTPBP1, YBX1, RIF1, OTUB1, VAPA, SLC4A7, GDA, MTUS1, PSPC1, DDX1, NPEPPS, PDIA4, SLC12A2, CD9, ACADVL, NOTCH2, FUBP1, SDF2, USP10, RANBP2, ELOA, SEMA4D, DDX23, RBM28, DDX39B, RBM45, KLHL18, COIL, PSMC1, ZCCHC8, NCOA5, HPSE, FRA10AC1, ERH, EGFR, MIA3, CCAR1, SLC25A11, LAMB1, PRPS2, HK1, TAB1, CD320, GSPT1, HSP90B1, CDCP1, PHC2, RAB14, PPM1G, DDX55, CHD3, LDHB, SAP30BP, ESYT1, RBM19, NOP53, PPP4R1, SFPQ, EIF4H, SNX27, STIP1, SNRNP70, TTC17, RNPS1, SPINT2, WDR77, PARD3, ACOT7, FBXO2, PUM3, ANXA1, SUPT6H, PELO, ILF3, JMJD1C, MYO6, DDX31, KPRP, EREG, CHD1, RPL7A, TOR1AIP1, TNFRSF10A, ZNF638, PRMT3, TRNT1, AIP, SLC5A6, FLVCR1, ADAR, RACGAP1, BAZ1A, XRCC6, VPS26A, NSRP1, DLD, CHORDC1, RSL1D1, KIF21A, TMED2, ASCC3, FLNB, SLC43A3, LDLR, OGA, PPIA, RBM34, CPNE7, NPM3, G3BP2, SCARB1, TBL1XR1, PBK, APRT, RPL22L1, TRIM25, C8orf33, CAD, HSDL1, PPM1B, EFTUD2, TRMT1L, MYO1B, PCNP, MAN1A2, PREP, KMT2A, CARMIL1, TUBA1B, TXNDC12, PFN2, SON, DDX10, NSA2, PSMC2, ALDH1A3, WDR46, TNPO1, HLA-A, TAF2, TOP1, MAGOHB, YKT6, LRBA, S100A8, P4HB, FBXO22, CRELD2, CEP131, ZFAND1, PNISR, WDR75, DIP2B, PARK7, NUBP2, POLRMT, GNB2, VARS1, MAGED2, DCBLD2, DHX8, PLD3, CDC42, UBE2E1, AKAP17A, TRIM72, ANXA4, NAGPA, NUCLEOLIN, ROR2, FARSA, PTBP1, EIF4G1, MBD1, RAB7A, CD44, RHOA, GPC4, PA2G4, TIA1, EMD, TMEM131, GGH, MATR3, APC, LTA4H, RPL14, AP1G1, HSD17B10, IL18, PRPF4, ZYX, NSD3, RPL12, ANKRD17, PRDX5, BOP1, TES, PHLDB2, SART3, DHX38, ATP6V1B2, XPNPEP1, DDX54, TKT, DDX6, FKBP4, POLR1E, TRAP1, KIAA0319L, SSX2IP, NAA15, NOL8, RBM39, LYAR, ATXN10, SMARCC1, CLIC1, DSG1, MCMBP, RNF167, EMG1, DDX56, CAP1, CWF19L1, CFL1, PSMB4, ELAVL1, DCAF7, GOLGB1, HNRNPDL, TRA2A, SORD, TLE3, PRPF38B, EIF4A3, SHTN1, RAB21, CTNND1, CDH1, ETFA, EIF3A, RBBP7, TPP1, SACK1D, PGD, TSR1, ZNF687, HSP90AB1, MCAM, TNRC6B, WDR4, DYNC1H1, MRC2, USP47, SF1, ADRM1, SLC7A11, YWHAG, PTK7, RUVBL1, LGALS3BP, IFI30, PCYT2, ARPC1B, PPP1CC, WDR6, NXN, MTREX, MET, AP3B1, TCF25, NARS2, PLCG2, ITGA2, DDX24, ACTL6A, HNRNPA3, RBM10, EEF1A2, PRDX3, PFKP, GSS, GFM2, OGFR, DDX42, GART, BYSL, SMC3, LIG3, CCT7, XRCC4, AP2A1, DBNL, GTF2F1, MFAP1, SERBP1, ITPR3, SNRPF, TARDBP, DSC1, EXOSC7, SF3A2, SETD7, EIF3E, CKAP2, NOAZFP, RPL24, TJP1, R3HDM1, TMPO, HSPA5, CUL3, XPO7, EIF3L, PROM1, GPATCH4, RPL7, RPS9, FZD6, RPL11, SNIP1, ALDH9A1, ARG1, RFC2, GRB2, LTV1, TBC1D4, COL1A1, PLAUR, KARS1, HNRNPH3, YWHAE, UGGT1, HELZ, MAP4K4, IQGAP1, ATP5F1D, MIS18A, MT1X, EIF2S2, MDH2, SEH1L, RAB8A, WDR18, NFXL1, H1-0, PTTG1IP, ESF1, DRG1, RPS27, PDCD11, CNTNAP1, PHF6, ARGLU1, KHSRP, POLR1A, COLGALT1, TCF20, DNAJB4, ULBP2, EHMT2, UHRF1, PLAU, KCMF1, CENPV, ACACA, ERBIN, PABPC4, PRDX2, RPS3, ADAM15, RPL18, PDIA6, ARPC2, CLP1, FASN, ILKAP, JAG1, BSG, IWS1, KIF11, UTP6, PKP3, PMPCA, DPYSL2, DPF2, CAPN2, EFNB2, NUDCD1, NIPBL, DAZAP1, CXADR, WDR82, EIF6, ANAPC4, SDF4, USP7, NXF1, RNF20, ZNF622, WDR74, CLASP1, ABCC1, ARPC1A, IARS2, YBX3, AIFM1, PSMA7, CAPZB, WDFY1, PRPF40A, MAPRE1, QDPR, QSOX2, HNRNPD, EXOSC10, EIF3I, GNL1, NUP210, KIF4A, NOL9, NSF, TMEM63B, FXR1, SF3B2, P2RX4, CAPG, CSRP2, NOSIP, CARS1, HNRNPU, MGAT2, PHIP, PTPN11, TNPO3, ADAM10, ABRAXAS2, CLINT1, AGAP3, PHGDH, ITGA6, ATP2A2, SEC23IP, MRPL10, MLEC, EIF4B, CXXC1, TFRC, LDHA, SART1, RPL31, ALDOC, SBDS, JAG2, ILF2, OLA1, XRN2, PHF3, TRIP6, WDHD1, RPL35A, RBMXL1, TOP2A, NOC3L, NCBP1, MRPS9, RPL6, TRMT10C, UTP20, ZC3H14, RANBP9, CSDE1, MRPL13, EVPL, RPL21, PSMB7, LAD1, MGA, SDF2L1, ETF1, SMARCC2, SEC63, KIF1B, SORL1, TMED10, PSMD14, RPL8, ARF5, PSMB6, NELFE, LARP4B, DHX30, METAP2, PPAN, SLC25A4, ZFYVE16, CWC22, BUD31, RTN4R, ACTR3, ZC3H7B, VDAC2, RBBP5, PSMG1, LSM14B, GALNT2, SLC19A1, POLD1, PAFAH1B3, ASNS, NUP37, SAFB, SNRNP200, MTDH, NT5E, CLPX, RPLP1, POLR2B, EEA1, PSMC5, MYO1C, RPL7L1, RPS16, NDRG1, PAICS, DDB2, SQSTM1, HUWE1, AIMP1, RAB2A, DCAF8, RPA1, CLCN3, ZNF280C, USP11, RBM17, XPO5, ZNF551, PGAM1, HDGF, CSRP1, GMPS, GSK3B, MYDGF, NIFK, SNRNP27, SENP3, RAP1A, RANGAP1, TTLL12, C1QBP, TBC1D15, CDH3, MAN2B2, DSG2, XPC, BIRC6, SAE1, FAS, RPS17, UPF1, STAT3, TACO1, ERP44, TCF12, SNX2, ATP1B1, HMGB3, CSE1L, SEC24C, GRSF1, HNRNPH1, RANBP3, SLC25A5, LRRFIP1, SLC4A1AP, CAPN1, ADGRG1, KRT18, ESRP2, LIG1, FANCD2, TARS1, RMP64, INTS12, GTPBP4, TIMP1, MRPL1, SEZ6L2, HNRNPUL2, NAP1L1, ARCN1, APMAP, EEF1D, TWSG1, BOD1L1, PNKP, DYNLL1, SEC16A, NEMF, FRG1, SCARB2, PNN, UBA2, ENPP4, F11R, TEX10, SERPINB6, TCP1, ZFP91, TKFC, IGF2R, S100A9, SSB, SH3BGRL3, DCP1A, MAT2A, MTPN, CRKL, PSMD3, TNRC6A, YARS1, AHSA1, EIF2D, GNS, NHERF1, RBMS2, HSPA14, CPNE3, AHCY, PCNA, SMARCAD1, UBXN4, PPAT, SFSWAP, CD2AP, RP9, SLC16A1, EDC3, UTP4, ENOPH1, TMED7, DDX19A, HSPE1, MAP4, CORO1B, WDR55, NUP160, RBM25, YTHDC2, GIT1, UBR2, PTPN23, KRI1, NUMA1, SNW1, PSMD4, GPI, ACLY, RPS6, AGPS, SCAF8, ABCC4, EMC1, BRD2, ELL, CEP170, RRBP1, CD276, ALCAM, RPS28, ACIN1, NKTR, IPO5, PACC1, CCNT1, RIOK1, DBT, KANK1, CNN3, SF3A3, PPP5C, CLUH, RCL1, PAK4, WDR43, GDI1, DCAF13, LSM2, LSM14A, GNL3L, CHST6, HNRNPL, PPIG, RPS12, TRA2B, PPP4R2, PFN1, RFC4, GCLM, SP100, PLRG1, CNPY3, ADGRL1, BANF1, GPR107, STT3A, CUL1, DSTN, EIF3H, SLC43A1, RBM12B, FNBP4, PIK3R4, ATF7IP, AP3D1, KIF23, CD55, EPRS1, TXNDC17, AVL9, ZNF451, NOL7, TRIP12, LUC7L3, GIGYF2, ATP6V1A, ROCK2, TUBB8, DAG1, SEC23A, YWHAZ, CTNNB1, ZCCHC7, OSBPL11, ERBB2, RPL10, ZNF185, TIAM1, CPSF6, CCDC47, MTCH2, TRIM56, PDIA3, ATRX, FAM111A, PELP1, DHX29, PAPSS1, FASTKD2, M6PR, MPZL1, CAND1, BCAM, DDX17, FOLR1, LSG1, YTHDF3, PTBP3, NUP188, POGZ, TTN, POLR2A, SEC61B, PPIH, MOV10, HTATSF1, TXNRD1, RPL10A, IRF2BPL, PHPT1, SUCLG1, ECHS1, MTAP, CPSF1, ANP32A, HYOU1, NSD2, SLC30A1, PSIP1, TPR, GPD2, PSAP, NAP1L4, LSS, SRSF3, ADSL, VPS13C, CBX5, TMF1, XPO1, ASMTL, ANP32E, ENPP1, MTHFD1, FAT1, PSMA3, FDXR, MLLT10, FBXW11, PROCR, HERC2, LMAN2, PUF60, POP1, CFL2, TPX2, NUP98, RBMX2, HDLBP, RRS1, SPEN, GFUS, CDK1, EIF3B, RNGTT, TOMM40, RPS18, PGM1, VNN1, LENG8, SLC25A22, IDH1, PFAS, CKB, SVIL, FAU, SLC44A2, ITGA5, CLN5, ANXA11, EPPK1, SERPINB9, PUM2, MDN1, ALDH18A1, SHMT1, IK, PRRC2B, COPB1, EEF1G, F3, RPS7, DKK1, MAGEB2, EFHD2, CANX, GPATCH8, ZMYND8, ATAD3A, PKP2, PRKAR2B, SRSF1, ACTG1, TXN, ATIC, GMPR2, HSPA8, ABCF2, NUP155, ACSF3, PRNP, PPP2R2A, BZW2, WDR5, NOP58, PDS5B, KLC1, CTNNBL1, EIF3G, MSH6, ANLN, GCN1, CLU, TENT4B, TUBA1C, CADM4, EZR, CDC73, SMC2, HNRNPA1, PARP4, PSMA4, DBR1, GLOD4, ZFP62, MRPL24, PYGL, ATP5F1B, SDC4, EDC4, TALDO1, CSTF2T, PALLD, PPP1R10, VCL, ARPC3, PCYOX1, IGF2BP2, ZNF787, BAIAP2L1, BLVRB, PRPSAP1, SUN2, DDX50, SPRY4, SLC39A10, SUGP2, KIF2C, GEMIN5, DLST, NOM1, UBR7, PSME2, AP2S1, ARFGAP2, CDK12, SLC29A1, SRPRA, TMA16, EIF2S1, ZC3HAV1, SERPINH1, GPHN, HNRNPF, MDK, GOLIM4, GTF2F2, MRPL28, PDPR, HEXIM1, UTP18, PTCD3, USP19, EXOSC8, CSPG4, HMBS, RAB13, VIRMA, RPS24, CDC37, RPL35, MTHFD1L, SNRPD1, AKAP12, IARS1, GSTP1, HIRIP3, PDLIM5, RPL5, RECQL, CLTC, CORO1C, UTP3, TUBB2A, NCSTN, DHX36, API5, OTUD4, RNF149, ANKMY2, HNRNPA0, PVR, BCAP31, ANP32B, SLC31A1, PSAT1, PDHA1, PLEC, PXN, MCM3, SLC39A14, ENO1, DDX5, ZC3H15, CLK2, WDR70, NLE1, TBCD, CAMK2D, CPT1A, RNF213, DNAJC2, DYNC1I2, CYB5R3, CD59, RRP1, AP2B1, TUT7, NUP205, RTCB, USP5, NAMPT, SDHA, FRAS1, FMR1, TXLNG, SYNCRIP, BZW1, PLIN3, EIF4ENIF1, RPS6KA5, PTDSS1, ATP2C1, EPHB4, DPP9, HNRNPM, CTSZ, MCM2, SLBP, RPL27, DBN1, RAD23B, DSC2, HARS1, TM9SF4, MAP3K7, RRP15, CDK11B, KPNA4, USP36, STAU1, TCERG1, TLN1, FARSB, DNAJA2, USP9X, DIS3, CTSD, COPB2, GPATCH1, SLC38A2, MRPS18A, SLC1A1, KRR1, PABPN1, TSN, FLII, EML3, PPIB, XRCC5, PEBP1, EEF1B2, ASAH1, TUBB6, HADH, ZNF146, PLS1, RPL32, PPP1R12A, CCT8, MYL6, FSCN1, PUS7, ATAD2, SFN, DDX20, THUMPD3, GTF3C4, ZNF664, HNRNPH2, HADHA, RPN2, NQO1, NMD3, ARIH1, GAA, RBPJ, SKP1, PRCP, ITGB4, ATP1B3, MRPL3, GNL2, NOL10, RAB35, NGFR, LUC7L, PCM1, NUDC, UQCRC1, NUFIP2, CNNM4, BLM, RPL22, PPP3CA, RBM14, RPS13, USP14, ACSL3, EDF1, BPTF, ZRANB2, SLC20A2, SRP72, IPO4, UBR4, DDOST, TRMT1, WARS1, EIF4G2, ITGA3, GANAB, SBSN, LARS1, ZC3H11A, AKAP9, NOL11, WAPL, ARHGDIA, UTP23, ZC3HC1, RBM47, NCAPG, UTP14A, CTR9, MVP, APEX1, PODXL, GTF3C5, NARS1, RPF2, RPRD2, SRSF11, SMC5, MRPL41, GFPT1, U2SURP, TIAL1, PHRF1, JUP, PSMD1, LAP3, THOC3, SUGT1, MT1E, HNRNPA2B1, PCYOX1L, PIAS2, SRSF10, GYG1, RBM26, TMEM106B, POLDIP3, EPHA2, GTF2A1, RPS23, PPME1, FKBP3, ARHGEF2, EFNA3, PES1, RFC3, SLIRP, EAF1, NHLRC2, XRN1, PDLIM7, POLDIP2, LIMA1, ATP6AP1, GATAD2B, EPHA1, DIMT1, LSR, LEMD3, SSRP1, NSUN2, UBAP2, TWF2, WDR36, LRPPRC, EED, CMAS, EEF2, SETD2, TM9SF3, ARFGAP3, TPT1, EHMT1, RBP1, TBL3, GFM1, ADAM9, HNRNPK, HADHB, VAMP3, HSD17B11, RPL4, CKAP5, HMGB2, CARM1, ZMYM3, FN1, CTSB, PHF5A, NTSR1, SMS, ALDOA
